Paper: PMC13569708
Gene lists read by software from the paper's tables and supplementary files (Rummagene). Names were converted to human gene symbols, whatever the organism studied; row order is not kept.

Column: ALL-81-3206-s001.docx-0-Gene_name
Genes (9): ADIPOQ, CFD, FGF21, LCN2, LEP, RARRES2, RETN, SPARC, TNFSF13B
